Paper: PMC3021757
Source: Rummagene, which extracts columns of genes from supplementary tables. Genes are given as human symbols even where the study used another organism, and not in the table's order.

Column: v1.xml-Table_2-GENE_alias
Genes (13): ABCB1, BACE1, BACE2, BCL2, CASP7, CHAT, CST3, DRD3, DRD5, IL6, LRP1, NAT1, PSEN2

Column: v1.xml-Table_3-Unnamed_0
Genes (6): ABCB1, APBA1, BACE2, CASP7, CHAT, IL6

Column: v1.xml-Table_3-Chilibot_Results
Genes (9): ABCB1, APBA1, BACE1, BCL2, CASP7, CST3, LRP1, NAT1, PSEN2
